Paper: PMC9512185 (part 2 of 3)
Gene lists read by software from the paper's tables and supplementary files (Rummagene). Names were converted to human gene symbols, whatever the organism studied; row order is not kept.

Column: pone.0275121.s002.xlsx-12t-Homo_sapiens_hg19__Gene; pone.0275121.s002.xlsx-12t-Gene_Cards; pone.0275121.s002.xlsx-12t-gene_name_Homo_sapiens_hg19__Gene
Caption: Somatic tissue.(XLSX)  Click here for additional data file
Genes (81): AMER1 AR ATRX AURKA AXL BCL3 CBFB CBL CCND2 CDC73 CDK12 CDK6 CHEK2 CREBBP CTNNB1 CXCR4 DDR2 DNMT3A EPHA3 ERBB4 ESR1 EZH2 FGF12 FGF23 FGFR3 FH FLT1 GNAQ HLA-B HLA-C HLA-DPA1 HLA-DQA1 HLA-DQB1 HLA-DRB1 HSP90AA1 IDH1 IRF1 IRF2 JAK2 JAK3 KDM5A KDM5C KDM6A KDR KIT KLHL6 KMT2A MDM2 MDM4 MEN1 MMP8 MUC1 NF1 NF2 NOTCH2 NOTCH3 NTRK1 NTRK2 PAPPA2 PARP1 PAX5 PIK3CA PIK3R1 POLE PRDM1 PRKN PTCH1 PTEN RNF2 RPTOR SDHD SETD2 SF3B1 SMAD4 SPOP STAG2 STAT3 TET2 TP53 TSC1 XPO1

Column: pone.0275121.s002.xlsx-12t-Homo_sapiens_hg19__mRNA; pone.0275121.s002.xlsx-12t-gene_name_Homo_sapiens_hg19__mRNA
Caption: Somatic tissue.(XLSX)  Click here for additional data file
Genes (76): AMER1 AR ATM ATRX AURKA AXL BCL3 BCL6 CBFB CBL CCND1 CCND2 CDC73 CDK12 CDK6 CDKN2B CHEK2 CREBBP CTNNB1 CXCR4 CYLD DDR2 DNMT3A EPHA3 ERBB4 ESR1 FGF12 FGF23 FLT1 G6PD GNAQ HLA-A HLA-B HLA-C HLA-DPA1 HLA-DQA1 HLA-DQB1 HLA-DRB1 IDH1 IRF1 IRF2 JAK2 JAK3 KDM5A KDM5C KLHL6 KMT2A MAP3K13 MDM2 MDM4 MEN1 MUC1 NF1 NF2 NOTCH2 NOTCH3 NTRK1 NTRK2 PAPPA2 PAX5 PIK3C2B PIK3CA PIK3R1 PRDM1 PRKN PTCH1 PTEN RNF2 RPTOR SMAD4 SPOP STAT3 TET2 TP53 TSC1 XPO1

Column: pone.0275121.s002.xlsx-13t-Homo_sapiens_hg19__Gene; pone.0275121.s002.xlsx-13t-Gene_Cards; pone.0275121.s002.xlsx-13t-gene_name_Homo_sapiens_hg19__Gene
Caption: Somatic tissue.(XLSX)  Click here for additional data file
Genes (104): AKT3 AMER1 AR ARAF ATM ATRX AXL BARD1 BCL3 BCOR BRAF BRCA1 CASP8 CBL CCND2 CDC73 CDH1 CHEK2 CREBBP CTNNB1 DDR2 DICER1 EPHA3 ERBB2 ERBB4 ERG EZH2 FGF12 FGF4 FGFR2 FGFR3 FGFR4 FH FLT1 FUBP1 GABRA6 GNAQ GPC3 H3-3A HLA-A HLA-B HLA-DQA1 HLA-DQB1 HLA-DRB1 HMGB1 HSP90AB1 IGF1R IKZF1 INPP4B IRF1 IRF2 IRF4 JAK2 JAK3 KDM5A KDM6A KEAP1 KMT2D KRAS MAP3K1 MAP3K13 MDM2 MDM4 MET MSH2 MSH6 MUC1 NF1 NF2 NFKB1 NLRC5 NOTCH2 NTRK1 PAPPA PAPPA2 PARP1 PAX5 POLE PRDM1 PRKN PTCH1 PTEN RAC1 RAD51 RAF1 RET RNF2 RPTOR SDHA SDHC SDHD SETD2 SMAD4 SPOP STAG2 STAT3 SYK TET2 TP53 TSC1 VDR VEGFA WT1 XPO1

Column: pone.0275121.s002.xlsx-13t-Homo_sapiens_hg19__mRNA; pone.0275121.s002.xlsx-13t-gene_name_Homo_sapiens_hg19__mRNA
Caption: Somatic tissue.(XLSX)  Click here for additional data file
Genes (83): AMER1 AR ATM ATRX AXL BARD1 BCL3 BRCA1 CBL CCND2 CDH1 CHEK2 CREB1 CREBBP CTNNB1 CYP2A7 DICER1 EPHA3 ERBB3 ERBB4 FGF12 FGF4 FGFR2 FGFR3 FLCN GABRA6 GNAQ GPC3 H3-3A HLA-B HLA-DQA1 HLA-DQB1 HLA-DRB1 HMGB1 HSP90AB1 IGF1R IKZF1 IRF1 IRF4 JAK2 JAK3 KDM5A KEAP1 KMT2D KRAS MAP3K1 MAP3K13 MDM2 MDM4 MET MSH6 MUC1 NF2 NFKB1 NLRC5 NOTCH2 NTRK1 PAPPA PAPPA2 PARP4 PAX5 PRDM1 PRKN PTCH1 PTEN RAC1 RAD51 RAF1 RET RNF2 RPTOR SDHA SMAD4 SPOP STAT3 TET2 TP53 TSC1 VDR VEGFA WT1 XPO1 ZNF217

Column: pone.0275121.s002.xlsx-14t-Homo_sapiens_hg19__Gene; pone.0275121.s002.xlsx-14t-Gene_Cards; pone.0275121.s002.xlsx-14t-gene_name_Homo_sapiens_hg19__Gene
Caption: Somatic tissue.(XLSX)  Click here for additional data file
Genes (123): ABL1 AKT2 AMER1 AR ARID1A ASXL1 ATR BARD1 BCL3 BRAF BRCA2 BRD4 BTK CASP8 CCND2 CDC73 CDH1 CDK12 CDK6 CDK8 CREBBP CRKL CTNNB1 CXCR4 DAXX DICER1 DNMT3A DOT1L EGFR EPHA3 ERBB4 ESR1 FANCL FANCM FBXW7 FGF12 FGFR1 FGFR2 FGFR3 FGFR4 FLT1 FLT4 FOXL2 FUBP1 GATA3 GRM3 H3-3A HGF HLA-A HLA-B HLA-C HLA-DQA1 HLA-DQB1 HLA-DRB1 HSP90AB1 IFNGR2 IGF1R IGF2R IKBKB IKZF1 IRF1 IRF4 JAK2 JAK3 KDM6A KDR KIT KLHL6 KMT2A KMT2D MAP3K13 MAPK1 MDM2 MET MMP8 MSH2 MSH6 MUC1 NF1 NF2 NFKB1 NOTCH1 NOTCH2 NOTCH3 NPM1 NTRK1 NTRK2 PAPPA2 PARP1 PAX5 PBRM1 PDGFRA PDK1 PIK3CA PIK3CB PIK3R1 PMS2 PRDM1 PRKAR1A PRKN PTCH1 PTEN RAC1 RET RICTOR RMI2 RNF2 RPTOR SDHC SDHD SETD2 SF3B1 SMAD4 SMARCA4 SMARCB1 STAG2 SYK TGFBR2 TP53 TSC1 U2AF1 VDR VEGFA

Column: pone.0275121.s002.xlsx-14t-Homo_sapiens_hg19__mRNA; pone.0275121.s002.xlsx-14t-gene_name_Homo_sapiens_hg19__mRNA
Caption: Somatic tissue.(XLSX)  Click here for additional data file
Genes (103): ABL1 AKT2 AMER1 AR ARID1A ASXL1 ATR BARD1 BCL3 BRD4 BTK CCND1 CCND2 CDC73 CDH1 CDK12 CDK6 CDK8 CREB1 CRKL CTNNB1 CXCR4 DAXX DICER1 DNMT3A EGFR EP300 EPHA3 ERBB3 ERBB4 ESR1 FANCM FGF12 FGFR1 FGFR2 FGFR4 FLCN FLT1 FOXL2 FUBP1 GATA3 GRM3 H3-3A HGF HLA-A HLA-B HLA-C HLA-DQA1 HLA-DQB1 HLA-DRB1 HSP90AB1 IFNGR2 IGF1R IKBKB IKZF1 IRF1 IRF4 JAK2 JAK3 KLHL6 KMT2D MAP3K13 MAPK1 MDM2 MUC1 NF2 NFKB1 NOTCH1 NOTCH2 NOTCH3 NTRK1 NTRK2 PAPPA2 PARP1 PAX5 PBRM1 PDGFRA PDK1 PIK3CA PIK3CB PIK3R1 PRDM1 PRKAR1A PRKN PTCH1 PTEN RAC1 RET RICTOR RNF2 RNF43 ROS1 RPTOR SF3B1 SMAD4 SMARCB1 SOCS1 SYK TGFBR2 TP53 U2AF1 VDR VEGFA

Column: pone.0275121.s002.xlsx-15t-Homo_sapiens_hg19__Gene; pone.0275121.s002.xlsx-15t-Gene_Cards; pone.0275121.s002.xlsx-15t-gene_name_Homo_sapiens_hg19__Gene
Caption: Somatic tissue.(XLSX)  Click here for additional data file
Genes (101): AKT3 AR ATM ATRX AXL BARD1 BCL3 BCOR BRCA1 BRCA2 CBL CCND2 CDC73 CDK12 CDK6 CHEK2 CREBBP CRKL CTNNB1 DCC DDR1 EGFR EPHA3 ERBB4 ESR1 FGF12 FGF23 FGFR2 FGFR3 FGFR4 FLT1 FLT4 FOXL2 FUBP1 GATA2 GATA3 GNAQ GPC3 GRM3 H3-3A HLA-B HLA-C HLA-DQA1 HLA-DQB1 HLA-DRB1 IGF1R IL1RN IRF2 IRF4 JAK2 JAK3 KDM5A KDM6A KDR KEAP1 KMT2A KMT2D MAP2K2 MAP3K1 MAP3K13 MDM2 MDM4 MMP2 MMP8 MSH6 MTOR MYCL NF1 NF2 NFE2L2 NFKB1 PAPPA PAX5 PDK1 PIK3R1 POLD1 POLE PRDM1 PRKN PTEN PTPN11 RB1 RBM10 RET RNF2 SDHC SMAD4 SMARCA4 SMARCB1 SPOP STAG2 STAT3 TBX3 TET2 TNFAIP3 TP53 U2AF1 VDR VEGFA WT1 XPO1

Column: pone.0275121.s002.xlsx-15t-Homo_sapiens_hg19__mRNA; pone.0275121.s002.xlsx-15t-gene_name_Homo_sapiens_hg19__mRNA
Caption: Somatic tissue.(XLSX)  Click here for additional data file
Genes (85): AR ATM ATRX BCL3 BCL6 BRCA1 BRCA2 CBL CCND2 CDC73 CDK12 CDK6 CHEK2 CREB1 CREBBP CRKL CTNNB1 CYLD DCC EGFR EP300 EPHA3 ERBB3 ERBB4 ESR1 FGF12 FGF23 FGFR2 FGFR3 FLCN FLT1 FOXL2 FUBP1 GATA2 GNAQ GPC3 GRM3 H3-3A HLA-B HLA-C HLA-DQB1 HLA-DRB1 IL1RN IRF2 IRF4 JAK2 JAK3 KDM5A KEAP1 KMT2D MAP2K2 MAP3K1 MAP3K13 MDM2 MDM4 MSH6 MTOR MYCL NF2 NFE2L2 NFKB1 PAPPA PAX5 PIK3C2B PIK3R1 PRDM1 PRKN PTEN PTPN11 RET RICTOR RNF2 SOX9 STAG2 STAT3 TBX3 TET2 TNFAIP3 TP53 U2AF1 VDR VEGFA WT1 XPO1 ZNF217

Column: pone.0275121.s002.xlsx-3t-Homo_sapiens_hg19__Gene; pone.0275121.s002.xlsx-3t-Gene_Cards; pone.0275121.s002.xlsx-3t-gene_name_Homo_sapiens_hg19__Gene
Caption: Somatic tissue.(XLSX)  Click here for additional data file
Genes (101): ABRAXAS1 ALK AMER1 APC AR ARID1A ATRX AXIN1 AXL BCOR BRCA2 BRD4 CASP8 CBL CCND2 CCND3 CDC73 CDH1 CDK12 CDK6 CREBBP CTNNB1 DAXX DCC DDR2 DICER1 DNMT3A EPHA3 ERBB2 ERBB3 ERBB4 ESR1 FBXW7 FGF12 FGF23 FGF4 FGFR3 FH FLT1 GATA3 GNAQ HGF HLA-B HLA-C HLA-DQA1 HLA-DQB1 HLA-DRA HLA-DRB1 IGF1R IKZF1 INPP4B IRF1 IRF4 JAK3 KDM5A KDM6A KEAP1 KIT KLHL6 KMT2D MAP3K1 MAPK1 MDM2 MDM4 MEN1 MMP8 MUC1 MYCL NF2 NFKB1 NOTCH1 PAPPA PARP3 PAX5 PBRM1 PDGFRB PIK3R1 POLD1 PRDM1 PRKN PTCH1 RAC1 RB1 RET RICTOR RNF2 RPTOR SDHC SDHD SETD2 SPOP STAG2 STAT3 STRA6 TET2 TNFAIP3 TP53 U2AF1 VDR VEGFA WT1

Column: pone.0275121.s002.xlsx-3t-Homo_sapiens_hg19__mRNA; pone.0275121.s002.xlsx-3t-gene_name_Homo_sapiens_hg19__mRNA
Caption: Somatic tissue.(XLSX)  Click here for additional data file
Genes (89): ALK AMER1 AR ARID1A ATM ATRX AXL BRD4 CBL CCND1 CCND2 CCND3 CDC73 CDH1 CDK12 CDK6 CEBPA CREBBP CTNNB1 CYP2A7 DAXX DCC DDR2 DICER1 DNMT3A EP300 EPHA3 ERBB3 ESR1 FBXW7 FGF12 FGF23 FGF4 FGFR3 FLT1 GNAQ HGF HLA-A HLA-B HLA-C HLA-DQA1 HLA-DQB1 HLA-DRB1 IGF1R IKZF1 IRF1 IRF4 JAK3 KDM5A KEAP1 KLHL6 KMT2D MAP3K1 MAP3K13 MAPK1 MDM2 MDM4 MEN1 MUC1 MYCL NF2 NFKB1 NOTCH1 PAPPA PARP3 PARP4 PAX5 PBRM1 PIK3C2B PIK3R1 PRDM1 PTCH1 RAC1 RET RICTOR RNF2 RPTOR SPOP STAG2 STAT3 STRA6 TET2 TNFAIP3 TP53 U2AF1 VDR VEGFA WT1 ZNF217

Column: pone.0275121.s002.xlsx-4t-Homo_sapiens_hg19__Gene; pone.0275121.s002.xlsx-4t-Gene_Cards; pone.0275121.s002.xlsx-4t-gene_name_Homo_sapiens_hg19__Gene
Caption: Somatic tissue.(XLSX)  Click here for additional data file
Genes (85): ALK AMER1 AR ATRX AXL BARD1 BCL3 BRIP1 CASP8 CBFB CCND2 CDC73 CDK12 CDK6 CHEK2 CREBBP CTNNB1 DDR2 EGFR EPHA3 ERBB4 ESR1 FANCM FGF12 FGF23 FGFR1 FGFR3 FLT1 FOXL2 GATA6 GNAQ H3-3A HGF HLA-B HLA-C HLA-DQA1 HLA-DQB1 HLA-DRB1 IGF1R INPP4B IRF1 IRF4 KDM5A KDM5C KDM6A KLHL6 KMT2D MAP2K1 MAP3K1 MAP3K13 MDM2 MDM4 MMP2 MMP8 MUC1 NF2 NFKB1 NOTCH3 NTRK2 PAX5 PBRM1 PIK3R1 POLE PRDM1 PTEN RAD51 RBM10 RET RICTOR RNF2 RPTOR SDHC SDHD SPOP STAT3 STK11 SYK TET2 TLR4 TP53 TSC1 U2AF1 VEGFA WT1 XPO1

Column: pone.0275121.s002.xlsx-4t-Homo_sapiens_hg19__mRNA; pone.0275121.s002.xlsx-4t-gene_name_Homo_sapiens_hg19__mRNA
Caption: Somatic tissue.(XLSX)  Click here for additional data file
Genes (71): AMER1 AR ATM AXL BRIP1 CBFB CCND2 CDK12 CDK6 CREBBP CTNNB1 CYP2A7 DDR2 EGFR EPHA3 ERBB3 ERBB4 ESR1 FGF12 FGF23 FGFR1 FLT1 FOXL2 GATA6 GNAQ H3-3A HGF HLA-B HLA-C HLA-DQA1 HLA-DQB1 HLA-DRB1 IGF1R IRF1 IRF4 KDM5A KDM5C KLHL6 KMT2D MAP2K1 MAP3K1 MAP3K13 MDM2 MDM4 MMP2 MUC1 NF2 NFKB1 NOTCH3 NTRK2 PAX5 PBRM1 PIK3C2B PIK3R1 PRDM1 PTEN RET RNF2 RPTOR SPOP STAT3 STK11 SYK TET2 TLR4 TP53 U2AF1 VEGFA WT1 XPO1 ZNF217

Column: pone.0275121.s002.xlsx-5t-Homo_sapiens_hg19__Gene; pone.0275121.s002.xlsx-5t-Gene_Cards; pone.0275121.s002.xlsx-5t-gene_name_Homo_sapiens_hg19__Gene
Caption: Somatic tissue.(XLSX)  Click here for additional data file
Genes (123): ALK AR AXL BARD1 BCL3 BCOR BRAF BRCA1 BRCA2 BRD4 BTK CARD11 CBL CCND2 CDK6 CHEK2 CREBBP CTCF CTNNB1 DICER1 DNMT3A EGFR EMSY EPHA3 ERBB4 ERG ESR1 FANCG FBXW7 FGF12 FGF23 FGF4 FGFR1 FGFR2 FGFR3 FGFR4 FH FLT1 GATA2 GATA3 GATA4 GNAQ GPC3 GRM3 HLA-A HLA-B HLA-C HLA-DPA1 HLA-DQA1 HLA-DQB1 HLA-DRB1 HMGB1 HNF1A HSP90AB1 IGF1R IKBKB IKZF1 IL1B IL1RN INPP4B IRF1 IRF2 IRF4 IRS2 JAK2 JAK3 KDM5A KDM6A KDR KLHL6 KMT2D KRAS MAP3K13 MDM2 MDM4 MET MSH2 MSH6 MTOR MUC1 NF1 NF2 NFE2L2 NFKB1 NOTCH2 NOTCH3 NTRK1 NTRK2 NTRK3 PAPPA PAPPA2 PAX5 PDK1 PIK3R1 POLD1 POLE PRDM1 PTCH1 PTEN RBM10 RET RMI2 RNF2 RPTOR SDHA SDHB SDHC SETD2 SF3B1 SMAD4 SMO SPOP STAT3 STK11 STRA6 TBX3 TLR4 TNFAIP3 TP53 TSC1 U2AF1 WT1 XPO1

Column: pone.0275121.s002.xlsx-5t-Homo_sapiens_hg19__mRNA; pone.0275121.s002.xlsx-5t-gene_name_Homo_sapiens_hg19__mRNA
Caption: Somatic tissue.(XLSX)  Click here for additional data file
Genes (102): AR ATM AXL BARD1 BCL3 BRCA1 CARD11 CBL CCND1 CCND2 CDK6 CREB1 CREBBP CTCF CTNNB1 DCC DICER1 DNMT3A EGFR EP300 EPHA3 ERBB3 ERBB4 ERG ESR1 FANCG FGF12 FGF2 FGF23 FGF4 FGFR1 FGFR2 FGFR3 FGFR4 FLCN GATA2 GATA4 GNAQ GPC3 GRM3 HLA-A HLA-B HLA-C HLA-DPA1 HLA-DQA1 HLA-DQB1 HLA-DRB1 HMGB1 HNF1A IGF1R IL1RN IRF4 IRS2 JAK2 JAK3 KDM5A KDR KLHL6 KMT2D KRAS MAP3K13 MDM2 MDM4 MSH6 MTOR MUC1 NF1 NF2 NFE2L2 NFKB1 NOTCH2 NOTCH3 NTRK1 NTRK2 NTRK3 PAPPA PAPPA2 PAX5 PIK3R1 PRDM1 PTCH1 RBM10 RET RICTOR RNF2 RPTOR SDHA SDHB SF3B1 SMAD4 SMO SOX9 SPOP STAT3 STK11 STRA6 TBX3 TLR4 TP53 U2AF1 XPO1 ZNF217

Column: pone.0275121.s002.xlsx-6t-Homo_sapiens_hg19__Gene; pone.0275121.s002.xlsx-6t-Gene_Cards; pone.0275121.s002.xlsx-6t-gene_name_Homo_sapiens_hg19__Gene
Caption: Somatic tissue.(XLSX)  Click here for additional data file
Genes (87): AKT3 AR AXL BARD1 BCOR BCORL1 BRCA1 BRIP1 CARD11 CASP8 CBL CCND2 CDK12 CDK6 CHEK2 DICER1 EGFR EPHA3 ERG ESR1 FBXW7 FGF12 FGF23 FGFR3 FGFR4 FH FLT1 FUBP1 GATA1 GATA2 GNAQ GPC3 GRM3 HGF HLA-C HLA-DRB1 HMGB1 IFNGR2 IGF1R IGF2R IRF1 IRF4 JAK2 JAK3 KDM5A KDM5C KDR MAPK1 MDM2 MDM4 MMP8 MSH2 MSH6 MUC1 MYCL NF1 NF2 NFE2L2 NFKB1 PAPPA2 PAX5 PDK1 PIK3CA PIK3R1 PMS2 POLE PRDM1 PTCH1 PTEN RAC1 RB1 RET RMI2 SDHD SMAD4 STAG2 STAT3 SYK TBX3 TENT5C TET2 TGFBR2 TLR2 TNFAIP3 TP53 WT1 XPO1

Column: pone.0275121.s002.xlsx-6t-Homo_sapiens_hg19__mRNA; pone.0275121.s002.xlsx-6t-gene_name_Homo_sapiens_hg19__mRNA
Caption: Somatic tissue.(XLSX)  Click here for additional data file
Genes (79): AKT3 AR ATM AXL BCL6 BCORL1 BRCA1 BRIP1 CASP8 CBL CCND2 CDK12 CDK6 CREB1 CYLD DICER1 EGFR EP300 EPHA3 ERBB3 ESR1 FBXW7 FGF12 FGF23 FGFR3 FGFR4 FUBP1 GATA2 GNAQ GPC3 GRM3 HGF HLA-C HLA-DRB1 HMGB1 IGF1R IGF2R IRF1 IRF4 JAK2 JAK3 KDM5A KDM5C MAP3K13 MAPK1 MDM2 MDM4 MSH6 MUC1 MYCL MYCN NF2 NFE2L2 NFKB1 PAPPA2 PAX5 PBRM1 PIK3C2B PIK3CA PIK3R1 PRDM1 PTCH1 PTEN RAC1 RET RICTOR SMAD4 STAG2 STAT3 SYK TBX3 TENT5C TET2 TGFBR2 TLR2 TNFAIP3 TP53 WT1 XPO1

Column: pone.0275121.s002.xlsx-7t-Homo_sapiens_hg19__Gene; pone.0275121.s002.xlsx-7t-Gene_Cards; pone.0275121.s002.xlsx-7t-gene_name_Homo_sapiens_hg19__Gene
Caption: Somatic tissue.(XLSX)  Click here for additional data file
Genes (99): ALK AMER1 AR ASXL1 ATR AXL BARD1 BCOR BCORL1 BRCA1 BRIP1 BTK CASP8 CBFB CCND2 CDC73 CDK12 CDK6 CHEK2 CREBBP CTNNB1 DAXX DICER1 DNMT3A EPHA3 ERBB2 ERBB3 ESR1 FANCG FANCL FGF12 FGF23 FGFR3 FH FLT1 FUBP1 GATA3 GNAQ GPC3 HLA-A HLA-B HLA-C HLA-DQA1 HLA-DQB1 HLA-DRA HLA-DRB1 HMGB1 IFNGR2 IGF1R IRF1 IRF4 JAK3 KDM5A KIT KLHL6 KRAS MAP3K1 MAP3K13 MDM2 MDM4 MMP8 MSH2 MTOR MUC1 MYCL NF2 NFKB1 NTRK1 PAPPA PDK1 PIK3R1 POLE PRKAR1A PRKN PTCH1 PTEN PTPN11 RAC1 RAD51 RBM10 RET RNF2 SDHA SDHC SDHD SF3B1 SMARCA4 SMARCB1 STAG2 STRA6 SYK TET2 TGFBR2 TLR4 TNFAIP3 TP53 U2AF1 VDR XPO1

Column: pone.0275121.s002.xlsx-7t-Homo_sapiens_hg19__mRNA; pone.0275121.s002.xlsx-7t-gene_name_Homo_sapiens_hg19__mRNA
Caption: Somatic tissue.(XLSX)  Click here for additional data file
Genes (85): ALK AMER1 AR ASXL1 ATM AXL BARD1 BCORL1 BRCA1 BRIP1 CBFB CCND1 CCND2 CDK12 CDK6 CTNNB1 CYP2A7 DAXX DICER1 DNMT3A EP300 EPHA3 ERBB3 ESR1 FANCG FANCL FGF12 FGF23 FGFR3 FLCN FLT1 FUBP1 GATA3 GNAQ GPC3 HLA-A HLA-C HLA-DQA1 HLA-DQB1 HLA-DRB1 HMGB1 IGF1R IRF1 IRF4 JAK3 KDM5A KLHL6 KRAS MAP3K1 MAP3K13 MDM2 MDM4 MTOR MUC1 MYCL MYCN NF2 NFKB1 NTRK1 PAPPA PARP4 PIK3R1 PRKAR1A PRKN PTCH1 PTEN PTPN11 RAC1 RBM10 RET RICTOR RNF2 SF3B1 SMARCB1 SOX2 STRA6 SYK TET2 TGFBR2 TLR4 TP53 U2AF1 VDR XPO1 ZNF217

Column: pone.0275121.s002.xlsx-8t-Homo_sapiens_hg19__Gene; pone.0275121.s002.xlsx-8t-Gene_Cards; pone.0275121.s002.xlsx-8t-gene_name_Homo_sapiens_hg19__Gene
Caption: Somatic tissue.(XLSX)  Click here for additional data file
Genes (86): AKT1 AMER1 APC AR ATM AXL BARD1 BCL3 BCORL1 BRCA1 BRCA2 BRD4 CARD11 CASP8 CBFB CBL CCND2 CDC73 CDK8 CHEK2 CREBBP CTNNB1 DNMT3A EGFR EP300 EPHA3 ERBB4 ERG ESR1 FANCL FGF12 FGF23 FGFR2 FH FLT1 GNAQ GPC3 GRM3 HGF HLA-B HLA-C HLA-DPB1 HLA-DQA1 HLA-DQB1 HLA-DRB1 HMGB1 IGF1R INPP4B JAK2 JAK3 KDM5A KDM6A KIT KLHL6 MAP2K4 MAPK1 MDM2 MDM4 MUC1 MYC MYCL NF2 NFE2L2 NOTCH2 NTRK1 NTRK2 PBRM1 PDK1 PIK3R1 POLD1 PRDM1 PTCH1 PTEN RAC1 RAF1 RET RNF2 SDHC SDHD SF3B1 SMAD4 STAT3 SYK TSC1 U2AF1 XPO1

Column: pone.0275121.s002.xlsx-8t-Homo_sapiens_hg19__mRNA; pone.0275121.s002.xlsx-8t-gene_name_Homo_sapiens_hg19__mRNA
Caption: Somatic tissue.(XLSX)  Click here for additional data file
Genes (77): AKT1 AMER1 AR AXL BARD1 BCL3 BCORL1 BRCA1 BRD4 CARD11 CBFB CBL CCND2 CDC73 CDK8 CHEK2 CREBBP CTNNB1 EGFR EP300 EPHA3 ERBB3 ERBB4 ERG ESR1 FANCL FGF12 FGF23 FGFR2 FLCN FLT1 GNAQ GPC3 GRM3 HGF HLA-B HLA-C HLA-DPB1 HLA-DQA1 HLA-DQB1 HLA-DRB1 HMGB1 IGF1R JAK2 JAK3 KDM5A KLHL6 MAP2K1 MAPK1 MDM2 MDM4 MUC1 MYC MYCL NF2 NFE2L2 NOTCH2 NTRK1 NTRK2 PARP4 PBRM1 PDK1 PIK3R1 PRDM1 PTCH1 PTEN RAC1 RAF1 RET RICTOR RNF2 SMAD4 STAT3 SYK TSC1 U2AF1 XPO1

Column: pone.0275121.s002.xlsx-16t-Homo_sapiens_hg19__Gene; pone.0275121.s002.xlsx-16t-Gene_Cards; pone.0275121.s002.xlsx-16t-gene_name_Homo_sapiens_hg19__Gene
Caption: Somatic tissue.(XLSX)  Click here for additional data file
Genes (98): AMER1 AR ARID1A ASXL1 ATM AXL BCL3 BCOR BCORL1 BRCA1 BRIP1 CBL CCND2 CDK12 CDK6 CDKN1B CTNNB1 CXCR4 DCC DDR1 DNMT3A EP300 EPHA3 ERBB4 ESR1 EZH2 FAS FBXW7 FGF12 FGF23 FGFR1 FGFR2 FGFR3 FH FLT1 FLT4 FUBP1 GATA3 GATA6 GNAQ GRM3 HLA-A HLA-B HLA-C HLA-DQA1 HLA-DQB1 HLA-DRB1 IDH1 IFNGR1 IGF1R IKBKB IKZF1 IRF4 JAK2 JAK3 KDM5A KIT KMT2D MAP2K1 MAPK1 MDM2 MDM4 MMP8 MSH2 MTOR MUC1 NF2 NFE2L2 NFKB1 NTRK2 PAPPA2 PAX5 PDGFRA PDGFRB PDK1 PIK3C2B PMS2 PRDM1 PRKN PTCH1 PTEN PTPN11 RET SDHC SDHD SETD2 SF3B1 SPOP STAT3 SUFU TBX3 TET2 TNFAIP3 TP53 TSC1 VDR WT1 XPO1

Column: pone.0275121.s002.xlsx-16t-Homo_sapiens_hg19__mRNA; pone.0275121.s002.xlsx-16t-gene_name_Homo_sapiens_hg19__mRNA
Caption: Somatic tissue.(XLSX)  Click here for additional data file
Genes (83): AMER1 AR ARID1A ASXL1 ATM AXL BCL3 BCORL1 BRCA1 BRIP1 CBL CCND2 CDK12 CDK6 CDKN1B CDKN2B CREB1 CTNNB1 CYLD CYP2A7 DCC DNMT3A EP300 EPHA3 ERBB3 ESR1 FGF12 FGF23 FGFR1 FGFR2 FGFR3 FLT1 FUBP1 GATA3 GATA6 GNA11 GRM3 HLA-A HLA-B HLA-C HLA-DQA1 HLA-DQB1 HLA-DRB1 IFNGR1 IGF1R IKBKB IKZF1 IRF4 JAK2 JAK3 KDM5A KMT2D MAP2K1 MAP3K13 MAPK1 MDM2 MDM4 MTOR MUC1 NF2 NFE2L2 NFKB1 NTRK2 PAPPA2 PAX5 PDGFRA PDK1 PRDM1 PRKN PTCH1 PTEN PTPN11 RET RICTOR STAT3 SUFU TBX3 TET2 TNFAIP3 TP53 VDR WT1 XPO1

Column: pone.0275121.s002.xlsx-9t-Homo_sapiens_hg19__Gene; pone.0275121.s002.xlsx-9t-Gene_Cards; pone.0275121.s002.xlsx-9t-gene_name_Homo_sapiens_hg19__Gene
Caption: Somatic tissue.(XLSX)  Click here for additional data file
Genes (94): AMER1 AR ATM ATR ATRX AXL BRAF BRD4 CBFB CBL CDC73 CDK12 CDK6 CHEK1 CREBBP CTNNB1 DDR1 DICER1 DNMT3A EGFR EPHA3 ERBB2 ERBB4 ESR1 FANCL FGF12 FGF23 FGF4 FGFR2 FGFR3 FGFR4 FLT1 GATA3 GNAQ GNAS GRM3 H3-3A HLA-B HLA-C HLA-DPB1 HLA-DRB1 HNF1B IFNGR1 IGF1R INPP4B IRF1 IRF2 JAK2 JAK3 KDM5A KDM5C KDM6A KEAP1 KIT KLHL6 KRAS MDM2 MSH2 NF1 NF2 NFE2L2 NFKB1 NRAS NTRK2 PAPPA2 PARP1 PAX5 PDGFRA PDK1 PIK3R1 PMS2 POLD1 PRDM1 PRKN RAD51 RET RICTOR RMI2 RNF2 RPTOR SETD2 SMAD4 SMARCA4 SPOP STAG2 STAT3 STK11 TBX3 TGFBR2 TP53 TSC1 U2AF1 VDR XPO1

Column: pone.0275121.s002.xlsx-9t-Homo_sapiens_hg19__mRNA; pone.0275121.s002.xlsx-9t-gene_name_Homo_sapiens_hg19__mRNA
Caption: Somatic tissue.(XLSX)  Click here for additional data file
Genes (79): AMER1 AR ATM ATRX BRD4 CBFB CBL CDK12 CDK6 CREB1 CREBBP CTNNB1 CYLD CYP2A7 DICER1 DNMT3A EGFR EP300 EPHA3 ERBB3 ERBB4 ESR1 FANCL FGF12 FGF23 FGF4 FGFR2 FGFR3 FLCN FLT1 GATA3 GNAQ GNAS GRM3 H3-3A HLA-B HLA-C HLA-DPB1 HNF1B IFNGR1 IGF1R IRF1 JAK2 JAK3 KDM5A KDM5C KEAP1 KLHL6 KRAS MDM2 NF2 NFE2L2 NFKB1 NRAS NTRK2 PAPPA2 PAX5 PDGFRA PDK1 PIK3C2B PIK3R1 PRDM1 PRKN RET RICTOR RNF2 RPTOR SMAD4 SMARCA4 SOX2 SPOP STAT3 STK11 TBX3 TGFBR2 TP53 TSC1 U2AF1 VDR

Column: pone.0275121.s002.xlsx-1t-Homo_sapiens_hg19__Gene; pone.0275121.s002.xlsx-1t-Gene_Cards; pone.0275121.s002.xlsx-1t-gene_name_Homo_sapiens_hg19__Gene
Caption: Somatic tissue.(XLSX)  Click here for additional data file
Genes (102): AKT2 AMER1 AR ATRX AURKB AXL BAP1 BARD1 BCOR BRAF BRCA1 BRCA2 CASP8 CBFB CBL CCND3 CD79A CD79B CDK12 CDK8 CREBBP CTNNB1 CYLD DCC DICER1 DNMT3A EGFR EPHA3 ERBB4 ERG FBXW7 FGF12 FGF23 FGFR3 FLT3 FLT4 GABRA6 GNAQ GNAS GPC3 HLA-B HLA-C HLA-DQA1 HLA-DRB1 HMGB1 HNF1B IGF1R IGF2R IKBKB IKZF1 IL1RN INPP4B IRF4 JAK2 JAK3 KDM5A KDR KEAP1 KIT KRAS MAP3K13 MDM2 MDM4 MLH1 MSH2 MST1R MUC1 NF2 NFKB1 NFKB2 NLRC5 NTRK2 NTRK3 PAPPA PAPPA2 PAX5 PBRM1 PDGFRA PDK1 PIK3R1 POLE PRDM1 PRKN RAC1 RBM10 RET RNF2 S100A12 SDHC SDHD SETD2 SMAD4 SMARCA4 SPOP STAG2 STK11 TKTL1 TLR4 TNFAIP3 TP53 VEGFA XPO1

Column: pone.0275121.s002.xlsx-1t-Homo_sapiens_hg19__mRNA; pone.0275121.s002.xlsx-1t-gene_name_Homo_sapiens_hg19__mRNA
Caption: Somatic tissue.(XLSX)  Click here for additional data file
Genes (90): AKT2 AMER1 APC AR ATM ATRX AURKB AXL BAP1 BCOR BRCA1 BRCA2 CBFB CBL CCND3 CD79B CDK12 CDK8 CREB1 CREBBP CTNNB1 CYLD CYP2A7 DCC DICER1 DNMT3A EGFR EP300 EPHA3 ERBB3 ERBB4 FGF12 FGF14 FGF23 FLT3 GABRA6 GNAQ GNAS HLA-A HLA-B HLA-C HLA-DQA1 HLA-DRB1 HMGB1 HNF1B IGF1R IGF2R IKZF1 IL1RN INPP4B IRF4 JAK2 JAK3 KDM5A KEAP1 KRAS MAP3K13 MDM2 MDM4 MUC1 MYCN NF2 NFKB1 NLRC5 NTRK2 NTRK3 PAPPA PAPPA2 PAX5 PBRM1 PDGFRA PDK1 PIK3R1 PRDM1 PRKN RAC1 RBM10 RET RNF2 S100A12 SMAD4 SMARCA4 SPOP STK11 TKTL1 TLR4 TNFAIP3 TP53 VEGFA XPO1

Column: pone.0275121.s002.xlsx-10t-Homo_sapiens_hg19__Gene; pone.0275121.s002.xlsx-10t-Gene_Cards; pone.0275121.s002.xlsx-10t-gene_name_Homo_sapiens_hg19__Gene
Caption: Somatic tissue.(XLSX)  Click here for additional data file
Genes (94): ABRAXAS1 AKT2 AMER1 AR ARID1A ATM ATRX BARD1 BCL3 BCORL1 BRCA1 BRIP1 CBL CCND2 CDC73 CDK6 CREBBP CTNNB1 DDR1 DDR2 DNMT3A EGFR ERBB3 ESR1 FGF12 FGF23 FGFR2 FGFR3 FH FLT1 FUBP1 GNA11 GNAQ GPC3 GRM3 HLA-B HLA-C HLA-DPA1 HLA-DQA1 HLA-DRB1 IFNGR1 IFNGR2 IGF1R IGF2R IL1RN INPP4B IRF4 JAK2 JAK3 KDM5A KDM6A KEAP1 KLHL6 MAP3K1 MAPK1 MDM2 MDM4 MSH2 MUC1 NF1 NF2 NFE2L2 NFKB1 NLRC5 NOTCH2 NTRK1 NTRK2 PAX5 PDGFRA PDK1 PIK3CB PIK3R1 PMS2 PRDM1 PRKN PTCH1 PTEN PTPN11 RAC1 RET RMI2 RNF2 SDHC SDHD SMAD4 SPOP STAT3 STK11 TET2 TP53 TSC1 VDR VEGFA XPO1

Column: pone.0275121.s002.xlsx-10t-Homo_sapiens_hg19__mRNA; pone.0275121.s002.xlsx-10t-gene_name_Homo_sapiens_hg19__mRNA
Caption: Somatic tissue.(XLSX)  Click here for additional data file
Genes (86): AKT2 AMER1 AR ARID1A ATM ATRX BCL3 BCORL1 BRCA1 BRIP1 CBL CCND1 CCND2 CDC73 CDK6 CREB1 CREBBP CTNNB1 CYLD DDR2 DNMT3A EGFR EP300 ERBB3 ESR1 FGF12 FGF14 FGF2 FGF23 FGFR2 FLCN FLT1 FUBP1 GNA11 GNAQ GPC3 GRM3 HLA-C HLA-DPA1 HLA-DQA1 HLA-DRB1 IFNGR1 IFNGR2 IGF1R IGF2R IL1RN IRF4 JAK2 JAK3 KDM5A KEAP1 KLHL6 KMT2A MAP3K1 MAPK1 MDM2 MDM4 MUC1 NF2 NFE2L2 NFKB1 NOTCH2 NTRK1 NTRK2 PARP4 PAX5 PDGFRA PDK1 PIK3R1 PRDM1 PRKN PTCH1 PTEN PTPN11 RAC1 RET RICTOR RNF2 SMAD4 SPOP STAT3 TET2 TP53 VDR VEGFA XPO1

Column: pone.0275121.s002.xlsx-17t-Homo_sapiens_hg19__Gene; pone.0275121.s002.xlsx-17t-Gene_Cards; pone.0275121.s002.xlsx-17t-gene_name_Homo_sapiens_hg19__Gene
Caption: Somatic tissue.(XLSX)  Click here for additional data file
Genes (85): AKT3 AR ARAF ATRX BARD1 BCL3 BCORL1 BRAF BRCA1 BRCA2 CCND1 CCND2 CCNE1 CD274 CDC73 CHEK2 CREBBP CTNNB1 DDR1 EP300 EPHA3 ESR1 FANCL FGF12 FGFR3 FLT1 GC GNAQ GPC3 HLA-A HLA-C HSP90AA1 HSP90AB1 IFNGR1 IFNGR2 IGF1R IL1RN IRF1 IRF2 KDM5A KLHL6 MAP3K1 MAP3K13 MDM2 MDM4 MITF MMP8 MRE11 MSH2 MYC MYCL NF1 NF2 NFE2L2 NFKB1 NOTCH2 NPM1 NTRK2 PAX5 PDGFRA PDK1 PIK3R1 POLD1 POLE PRDM1 PRKN PTCH1 PTEN RAC1 RAD51 RNF2 RPTOR SDHD SF3B1 STAG2 STAT3 SYK TENT5C TET2 TGFBR2 TP53 TSC1 U2AF1 VDR XPO1

Column: pone.0275121.s002.xlsx-17t-Homo_sapiens_hg19__mRNA; pone.0275121.s002.xlsx-17t-gene_name_Homo_sapiens_hg19__mRNA
Caption: Somatic tissue.(XLSX)  Click here for additional data file
Genes (74): AKT3 AR ARAF ATM ATRX BARD1 BCL3 BCORL1 BRAF BRCA1 CCND1 CCND2 CDKN2A CREB1 CREBBP CTNNB1 CYP2A7 DDR1 EPHA3 ERBB3 ESR1 FANCL FGF12 FGFR3 GC GNAQ GPC3 HLA-A HLA-C IFNGR1 IFNGR2 IGF1R IL1RN IRF1 KDM5A KLHL6 MAP3K1 MAP3K13 MDM2 MDM4 MITF MYC MYCL NF2 NFE2L2 NFKB1 NOTCH2 NPM1 NTRK2 PAX5 PDGFRA PIK3C2B PIK3R1 PRDM1 PRKN PTCH1 PTEN RAC1 RICTOR RNF2 RPTOR SMO SOX9 STAG2 STAT3 SYK TENT5C TET2 TGFBR2 TP53 TSC1 U2AF1 VDR XPO1

Column: pone.0275121.s002.xlsx-11t-Homo_sapiens_hg19__Gene; pone.0275121.s002.xlsx-11t-Gene_Cards; pone.0275121.s002.xlsx-11t-gene_name_Homo_sapiens_hg19__Gene
Caption: Somatic tissue.(XLSX)  Click here for additional data file
Genes (117): AKT2 ALK ATM ATRX AXL BARD1 BCL3 BCOR BRAF BRCA1 CASP8 CBL CCND2 CD274 CDK12 CDK6 CIC CREBBP CTNNB1 DICER1 DNMT3A EMSY EP300 EPHA3 ERBB3 ERBB4 ERG FANCA FANCG FBXW7 FGF12 FGF23 FGFR4 FLT1 FLT3 FLT4 FOXL2 GATA3 GNAQ GNAS GPC3 GRM3 HLA-B HLA-C HLA-DRA IGF1R IGF2R IKBKB IKZF1 IL1RN IRF4 JAK2 JAK3 KDM5A KDM6A KEAP1 KLHL6 KMT2A KMT2D MAPK1 MDM2 MED12 MEN1 MET MITF MSH2 MSH6 MUC1 MYC MYCL MYCN NF2 NFE2L2 NFKB1 NLRC5 NOTCH2 NTRK2 NTRK3 PAPPA PAPPA2 PARP1 PAX5 PBRM1 PDGFRB PDK1 PIK3C2B PIK3CA PIK3R1 POLD1 POLE PRDM1 PRKN PTCH1 PTPN11 RB1 RET RICTOR RMI2 RNF2 RPTOR SDHA SDHC SMAD4 SMO SPEN SPOP STRA6 SYK TBX3 TEK TGFBR2 TLR4 TP53 TSC1 TSC2 VDR XPO1

Column: pone.0275121.s002.xlsx-11t-Homo_sapiens_hg19__mRNA; pone.0275121.s002.xlsx-11t-gene_name_Homo_sapiens_hg19__mRNA
Caption: Somatic tissue.(XLSX)  Click here for additional data file
Genes (101): AKT2 ALK ATM ATRX AXL BARD1 BCL3 BRAF BRCA1 CBL CCND2 CD274 CDK12 CDK6 CIC CREBBP CTNNB1 CYLD DICER1 DNMT3A EP300 EPHA3 ERBB3 ERBB4 ERG FANCA FANCG FBXW7 FGF12 FGF2 FGF23 FGFR4 FLCN FLT3 FLT4 FOXL2 GNAQ GNAS GRM3 HLA-B IGF1R IGF2R IKBKB IKZF1 IL1RN IRF4 JAK2 JAK3 KDM5A KDR KEAP1 KLHL6 KMT2A KMT2D MAP3K13 MAPK1 MDM2 MED12 MEN1 MITF MUC1 MYC MYCL NF2 NFE2L2 NFKB1 NLRC5 NOTCH2 NTRK2 NTRK3 PAPPA PAPPA2 PAX5 PBRM1 PDGFRA PDGFRB PDK1 PIK3C2B PIK3R1 PRDM1 PRKN PTCH1 PTPN11 RB1 RBP4 RET RICTOR RNF2 RPTOR SMAD4 SMO SOCS1 SPEN SPOP STRA6 SYK TBX3 TEK TGFBR2 TP53 VDR

Column: pone.0275121.s002.xlsx-18t-Homo_sapiens_hg19__Gene; pone.0275121.s002.xlsx-18t-Gene_Cards; pone.0275121.s002.xlsx-18t-gene_name_Homo_sapiens_hg19__Gene
Caption: Somatic tissue.(XLSX)  Click here for additional data file
Genes (75): AKT2 AMER1 AR ATRX AXL BCL3 BCOR BRCA1 BRCA2 BRD4 CBFB CCND2 CDK6 CREBBP CTNNB1 DAXX EPHA3 ERBB3 ESR1 FANCM FBXW7 FGF12 FGF23 FGFR3 FGFR4 FH FLT1 GNAQ GPC3 H3-3A HLA-B HLA-C HLA-DQA1 HLA-DRB1 IGF1R IGF2R IRF4 JAK3 KDM5A KDM6A KIT KLHL6 MAP3K13 MDM4 MET MMP8 MSH2 MSH6 NF2 NFKB1 NOTCH1 NTRK2 PAPPA2 PAX5 PDK1 PIK3CA PIK3R1 PMS2 POLD1 POLE PRDM1 PRKN PTCH1 PTEN RB1 RICTOR SDHC SMAD4 TGFBR2 TLR4 TNFAIP3 TP53 VDR VEGFA XPO1

Column: pone.0275121.s002.xlsx-18t-Homo_sapiens_hg19__mRNA; pone.0275121.s002.xlsx-18t-gene_name_Homo_sapiens_hg19__mRNA
Caption: Somatic tissue.(XLSX)  Click here for additional data file
Genes (67): AKT2 AMER1 AR ATM ATRX AXL BCL3 BRCA1 BRD4 CBFB CCND2 CDK6 CDKN2B CREB1 CREBBP CTNNB1 CYP2A7 DAXX EP300 EPHA3 ERBB3 ESR1 FBXW7 FGF12 FGF23 FGFR4 FLT1 GNAQ GPC3 H3-3A HLA-B HLA-C HLA-DQA1 HLA-DQB1 HLA-DRB1 IGF1R IRF4 JAK3 KDM5A KLHL6 MAP3K13 MDM4 MSH6 MYCN NF2 NFKB1 NTRK2 PAPPA2 PAX5 PBRM1 PIK3C2B PIK3CA PIK3R1 PRDM1 PRKN PTCH1 PTEN RICTOR SMAD4 TGFBR2 TLR4 TNFAIP3 TP53 VDR VEGFA XPO1 ZNF217

Column: pone.0275121.s002.xlsx-19t-Homo_sapiens_hg19__Gene; pone.0275121.s002.xlsx-19t-Gene_Cards; pone.0275121.s002.xlsx-19t-gene_name_Homo_sapiens_hg19__Gene
Caption: Somatic tissue.(XLSX)  Click here for additional data file
Genes (79): ABL1 ABRAXAS1 AMER1 APC AR ATRX BCL3 BRCA1 BRCA2 CASP8 CBL CCND2 CDK12 CDK6 CTNNA1 CTNNB1 DICER1 DNMT3A EPHA3 ESR1 FANCL FGF12 FGFR4 FLT1 FOXL2 FUBP1 GATA2 GATA3 GNAQ GPC3 GRM3 HLA-B HLA-C HLA-DQA1 HLA-DQB1 HLA-DRB1 HMGB1 HSP90AB1 IFNGR2 IGF1R IKZF1 JAK3 KDM6A MAP3K1 MAPK1 MDM2 MDM4 MEN1 MPL MSH2 MUC1 NF2 NFKB1 NOTCH2 NTRK1 NTRK2 PARP1 PAX5 PIK3CA PIK3R1 PTEN RAC1 RAD51 RET RICTOR RMI2 RNF2 SDHC SETD2 SMAD4 SMARCA4 SPOP STAT3 TET2 TP53 U2AF1 VDR VEGFA XPO1

Column: pone.0275121.s002.xlsx-19t-Homo_sapiens_hg19__mRNA; pone.0275121.s002.xlsx-19t-gene_name_Homo_sapiens_hg19__mRNA
Caption: Somatic tissue.(XLSX)  Click here for additional data file
Genes (70): ABL1 AMER1 AR ATRX BCL3 BRCA1 BRCA2 CBL CCND2 CDK12 CDK6 CTNNB1 CYP2A7 DICER1 DNMT3A EP300 EPHA3 ERBB3 ESR1 FGF12 FGFR4 FLCN FOXL2 FUBP1 GATA2 GATA3 GNAQ GRM3 HLA-B HLA-C HLA-DQA1 HLA-DQB1 HLA-DRB1 HMGB1 HSP90AB1 IFNGR2 IGF1R IKZF1 JAK3 KMT2A MAP3K1 MAP3K13 MDM2 MDM4 MEN1 MUC1 NF2 NFKB1 NOTCH2 NTRK1 NTRK2 PARP4 PAX5 PIK3C2B PIK3CA PIK3R1 PTEN RAC1 RET RICTOR RNF2 SETD2 SMAD4 STAT3 TET2 TP53 U2AF1 VDR VEGFA XPO1

Column: pone.0275121.s002.xlsx-20t-Homo_sapiens_hg19__Gene; pone.0275121.s002.xlsx-20t-Gene_Cards; pone.0275121.s002.xlsx-20t-gene_name_Homo_sapiens_hg19__Gene
Caption: Somatic tissue.(XLSX)  Click here for additional data file
Genes (104): ALK AMER1 AR ARID1A ATM ATR ATRX AXL BCL3 BCOR BRCA1 BRCA2 BRD4 BRIP1 CBFB CBL CDC73 CDH1 CDK12 CDK6 CHEK2 CREBBP CTNNB1 DCC DDR1 DICER1 DNMT3A EGFR EMSY EPHA3 ERBB3 ERBB4 ESR1 FBXW7 FGF12 FGFR3 FH FLT1 FLT4 FUBP1 GATA1 GATA3 GC GNA11 GNAQ GRM3 HLA-B HLA-C HLA-DQA1 HLA-DQB1 HLA-DRB1 HMGB1 HRAS IFNGR2 IGF1R IRF1 IRF2 JAK3 KDM5A KDM6A KIT KLHL6 KMT2D KRAS LYN MAP3K1 MAP3K13 MDM4 MUC1 NF1 NF2 NFE2L2 NFKB1 NOTCH1 NOTCH2 NTRK2 PAPPA2 PAX5 PDGFRA PDK1 PIK3R1 PRDM1 PRKN PTPN11 RAC1 RET RICTOR RNF2 SDHA SDHC SDHD SETD2 SF3B1 SMAD4 SPEN SPOP STAT3 TENT5C TET2 TLR4 TP53 U2AF1 VDR XPO1

Column: pone.0275121.s002.xlsx-20t-Homo_sapiens_hg19__mRNA; pone.0275121.s002.xlsx-20t-gene_name_Homo_sapiens_hg19__mRNA
Caption: Somatic tissue.(XLSX)  Click here for additional data file
Genes (89): AMER1 AR ARID1A ATM ATRX BCL3 BRCA1 BRD4 BRIP1 CBFB CBL CDH1 CDK12 CDK6 CHEK2 CREB1 CREBBP CTCF CTNNB1 CYP2A7 DCC DICER1 DNMT3A EGFR EP300 EPHA3 ERBB3 ERBB4 ESR1 FBXW7 FGF12 FGFR3 FLCN FLT1 FUBP1 GNA11 GNAQ GRM3 HLA-A HLA-B HLA-C HLA-DQA1 HLA-DQB1 HLA-DRB1 HMGB1 IFNGR2 IGF1R IRF1 IRF2 JAK3 KDM5A KLHL6 KMT2D LYN MAP3K1 MAP3K13 MDM4 MUC1 NF2 NFE2L2 NFKB1 NOTCH1 NOTCH2 NTRK2 PAPPA2 PARP4 PAX5 PDGFRA PIK3R1 PRDM1 PTPN11 RAC1 RBP4 RET RICTOR RNF2 SMAD4 SOX9 SPEN SPOP STAT3 TENT5C TET2 TLR4 TP53 U2AF1 VDR XPO1 ZNF217

Column: pone.0275121.s002.xlsx-2t-Homo_sapiens_hg19__Gene; pone.0275121.s002.xlsx-2t-Gene_Cards; pone.0275121.s002.xlsx-2t-gene_name_Homo_sapiens_hg19__Gene
Caption: Somatic tissue.(XLSX)  Click here for additional data file
Genes (116): ABL1 AKT1 ALK AMER1 APC AR ARAF ASXL1 ATRX AXL BARD1 BCL3 BCOR BRCA1 BRCA2 BRD4 CARD11 CCND2 CDC73 CDH1 CDK12 CDK6 CHEK2 CTNNB1 DCC DDR1 DDR2 DNMT3A EGFR EMSY EP300 EPHA3 ERBB2 ERG EZH2 FANCC FGF12 FGF23 FGFR2 FGFR4 FH FLT1 FLT4 FUBP1 GNAQ GPC3 GRM3 HGF HLA-B HLA-C HLA-DPB1 HLA-DQA1 HLA-DRB1 HMGB1 HNF1B IGF1R IGF2R INPP4B IRF1 IRF4 JAK2 JAK3 KDM5A KDM6A KDR KEAP1 KIT KLHL6 KMT2A MDM2 MDM4 MPL MSH2 MUC1 MYCL NF1 NF2 NFE2L2 NFKB1 NLRC5 NOTCH2 NOTCH3 NTRK1 NTRK2 PAPPA PAX5 PDGFRA PIK3C2B PIK3R1 POLE PRDM1 PRKAR1A PRKN PTEN RB1 RET RICTOR RPTOR SDHA SDHC SDHD SETD2 SF3B1 SPOP STAT3 SYK TBX3 TET2 TGFBR2 TP53 TSC1 TSC2 U2AF1 VDR VEGFA WT1
